Paper: PMC12849456
Gene lists read by software from the paper's tables and supplementary files (Rummagene). Names were converted to human gene symbols, whatever the organism studied; row order is not kept.

Column: 12931_2026_3521_MOESM1_ESM.pdf-0-Antigen
Genes (21): CCR3 CCR6 CCR7 CD14 CD19 CD27 CD38 CD4 CD69 CD8A CTLA4 CXCR3 CXCR5 ENTPD1 FUT4 IL7R ITGAE KLRB1 NCAM1 PTPRC SELL

Column: 12931_2026_3521_MOESM1_ESM.pdf-1-Antigen
Genes (8): CD40LG FOXP3 IL10 IL17A IL2 TBX21 TNF TNFRSF9
